Paper: PMC11329632 (part 4 of 5)
Source: Rummagene, which extracts columns of genes from supplementary tables. Genes are given as human symbols even where the study used another organism, and not in the table's order.

Column: 41419_2024_6969_MOESM3_ESM.pdf-104-MAP3K9
Genes (87): ORC1, EHD3, ZNF609, RAB27A, IMPA1, OSTM1, ENKD1, RDX, PLAU, MAP7, TENT4A, NFKBIZ, PRKAG2, WDR1, FBXW11, MVD, TGOLN2, FKBP11, HAGHL, FABP5, CHSY1, ZNF57, USP45, ELK3, NXT1, DDX54, CBX2, CRACDL, POLR1D, PIR, ATP2A2, PTPN14, ITGB1, PABPC1L, SH3RF2, HPS6, KRT6B, NDRG2, DNAJC11, ECI1, DCP1B, GABPB2, HYOU1, SLC6A9, TUBB, MSLN, LAMC2, TCF4, MTA1, DROSHA, CDHR1, PKP2, PAK2, WASF3, KCNG1, AMIGO2, SPRY1, BUB1B, ARID5B, NTSR1, NUF2, CRTC2, PLXNA2, PARD3, DHX34, YRDC, NFATC2, NCAPH, NFIX, GPR68, TK1, H2BC21, ZNF488, PLK4, CASP8AP2, CUL1, BCAP29, CREBBP, SRGAP2, TCF25, PRPF3, KCNK1, RAB36, DNAJB6, ANKLE2, FXR2, SLC68A1

Column: 41419_2024_6969_MOESM3_ESM.pdf-104-LSM14A
Genes (82): LRP6, RPS6KB1, PCLO, MCM7, RASSF3, CALR, MAPKBP1, MZT1, PSME3, ID3, LPIN3, ERH, RIGI, RBCK1, RNF26, RAD51D, GANC, ATAD2, RARS1, GMPS, ZCCHC9, NINJ1, SSR1, SLC4A7, THSD4, GPR180, RANBP10, PDPR, SMARCD1, FXR1, DENND1B, SYVN1, ZNF783, SLC4A11, NIPAL2, CENPA, CLIC3, TIMELESS, FOSL2, DIP2A, SEC23IP, HADHA, BLM, NMD3, REL, DKK1, RNF43, DOT1L, PLEKHM1, SHPRH, CTNNAL1, PTPA, MFAP2, TINCR, MIGA1, SLC39A10, POM121C, ORC3, MIER3, NIBAN2, MTURN, CACUL1, EFCAB14, RFX5, SH3D19, RPA1, ATG16L2, LARP4, APPL1, INPP5D, MPHOSPH6, ACSS2, SH3TC1, ADGRF4, MICALL2, PNLIPRP3, CDKN3, CD82, BRWD3, DDIT4, KLK8, TNFAIP1

Column: 41419_2024_6969_MOESM3_ESM.pdf-105-SENP1
Genes (87): BLCAP, EXOC3, NT5DC3, CKB, NEDD4, RRAD, LATS2, GMNN, DVL3, ACIN1, COMTD1, ANXA9, STX16, ARMC1, PPP3CB, ZNF629, MYL12A, PARP10, PUS7, FOXQ1, LIPH, ACP3, VTA1, PCGF3, MNT, DBF4B, HERC6, SEC23IP, MYC, PACC1, SLC35D2, ZNF324, ZNF407, KLHL2, EP300, LTV1, RBMXL1, MOCOS, ARHGEF19, UBLCP1, VPS13B, FAM167A, MKNK1, DHX16, EPN3, MXRA5, DSG3, MMP15, KIF3B, ECHDC3, SYNGAP1, ZNF567, VPS37B, SLC25A44, RDH13, ZNF180, PKP1, AGMAT, CCND1, CDT1, DMC1, GPATCH2L, CCDC88B, RMC1, RRP1B, PELP1, CCBE1, PCNX1, B4GALT5, EIF3A, RAI14, TMEM79, XPO6, PSMD2, CUTA, CCSAP, CCNB2, KHDC4, CDC42EP5, LRRC61, SPIRE1, SLC25A37, RAD51, TOMM34, MANSC1, MGAT5, DDX39A

Column: 41419_2024_6969_MOESM3_ESM.pdf-105-CAPNS2
Genes (88): NEK7, DNAJA1, LGALS3BP, STIP1, MMP9, CSPG4, UBAP1, ID1, KRT10, SLC35D2, SMARCA5, TRADD, TRIM69, SOX7, WWP2, ARRDC4, GPR155, CEP128, SYPL1, DGCR2, KMT2D, TMEM63A, TRIM14, PTPN14, PIAS3, LOXL2, CLCN5, ZDHHC8, TRAF3IP3, ALYREF, SSRP1, JARID2, PSKH1, SAMD10, DEK, TRNP1, RTL8A, CNOT11, HS6ST1, NCR3LG1, ISCA2, F2RL1, VSIR, TRIT1, NAP1L1, CUL7, SPRR2D, PXDN, MYO10, NIN, NECTIN1, ST13, CHD4, PRR5L, H2AC6, ZNF721, CHMP6, ARL4C, SOWAHC, CSNK1E, RAD18, CSTF2, NCAPH, MOGS, OSBPL5, GJA5, PAPOLA, UBE2Q1, ANKRD54, BCAT1, JADE2, CCN2, BNIPL, NFKBIA, PHPT1, GPRC5C, CASP7, RHOT2, HNRNPD, PRSS23, SNRPE, TUBB4B, SEC23A, IPO7, CCNJ, PKMYT1, POLR1F, HOXA9

Column: 41419_2024_6969_MOESM3_ESM.pdf-106-CDC42EP3
Genes (87): PRKAA1, DCAF1, SS18, PCSK9, DDX3X, ARRDC4, CEBPZ, KRT14, MAP3K4, PEX11B, CLK3, ECM1, TENT4B, ORMDL1, MATN2, IRF9, STAT1, MAEA, SUPT20H, DUOXA1, RBM17, IFI27, SLAMF7, FZD6, CCDC34, BACE1, CDK8, CGGBP1, SH3RF1, SMTN, RABGAP1L, TNFSF9, SPTBN2, MYO6, ATP8B2, PFDN1, PGLYRP3, PPTC7, BOD1L1, REV1, POLR1F, AKAP8L, ERG28, RBM5, RBM23, SDR9C7, NHERF1, TET1, TUT4, SLC16A9, RAP1GAP2, PGAM5, CDK6, POLD3, PIK3C2A, RAB18, PRKCH, IVL, MAPKAP1, TP53BP2, EGFR, PBRM1, SRM, VPS37A, MTHFD1L, AJAP1, GIT1, AARS1, SGSM2, ZNF266, TEX2, ERCC3, SLC12A4, WDR70, STK24, BAZ1A, ATN1, DBF4, SEC24A, TSPYL4, GRIP1, HMGCS1, PRR12, SRRT, USP22, DHX37, KNSTRN

Column: 41419_2024_6969_MOESM3_ESM.pdf-106-KCTD2
Genes (87): ESRRA, MYORG, SNX12, AFG3L2, USP12, KIF14, CENPQ, HNRNPH3, PSMC6, KDM1A, FEN1, TM7SF2, SPRYD3, VRK1, SOWAHB, IL7R, TRAP1, LAPTM4A, S100A10, BHLHE41, GATA3, ARHGAP11B, PHACTR4, PNRC2, RCHY1, SLAMF7, SLIT2, KREMEN1, PKD1, PRUNE1, PTER, TMPRSS4, NRAS, H6PD, REXO1, PRDM1, DCAKD, TMEM63B, SMARCC1, RNASEH2A, SRSF2, SLC25A15, ACSL3, FAM217B, RSRP1, FHIP2A, ANO9, EFS, DGKE, CDK2AP2, SMC2, ARHGAP11A, IDH1, LMAN1, APBB2, PLD2, SUCO, MOB3A, PUDP, ZHX3, IL18, KPNA3, LGALS7, GNPDA1, BTBD2, USP13, CIMAP1B, CBX6, OAS1, LDLRAP1, CDS1, TMX4, GALNT7, CAMK2G, TOMM70, GOLGB1, EDA2R, TTLL12, JOSD2, BBC3, ADCY7, KIAA1191, ATP6V0A1, CIAO2A, SEC14L1, TMEM64, PRSS8

Column: 41419_2024_6969_MOESM3_ESM.pdf-107-RYBP
Genes (86): OGT, POU2F3, UGGT2, C1orf174, NGRN, PRDM15, LTBR, DNM2, MCRIP1, NCOA7, SLC45A3, NOP14, PITRM1, SERPINH1, PUM2, ARID1A, SLC25A30, KLC2, AFF1, UBAP1, ANO8, ERBB3, ANTXR1, PPM1D, IFNGR1, ALMS1, CHAF1B, PIEZO1, WRN, RPF1, FBH1, MTUS1, RTL10, TTC9, DELE1, ACTN4, ZNF524, FOSL2, PACS1, MYORG, DDX3Y, CNOT7, CEP164, PES1, XRN2, TWSG1, TTC22, SDR42E1, HIF1A, SLC6A8, GTF3C6, TRAPPC9, NRARP, MTERF3, CDC42BPB, GM2A, PRMT2, CTSL, IFIT3, CMSS1, PODXL2, RPL29, CXCL2, WBP11, KIF3A, HECTD1, SLF2, BARD1, RAB5IF, NSG1, RAB23, DNAJB12, YDJC, ALG13, IL33, TSPO, SH2B3, DOCK7, KLHL18, LGALS3BP, PNO1, MID1IP1, TAF2, TSPAN5, PPP3CA, ELAVL2

Column: 41419_2024_6969_MOESM3_ESM.pdf-107-EXO1
Genes (87): BIRC3, DHX58, PML, KCNN4, SRRM1, VGLL1, SLC16A9, BAG6, ISG20L2, SSNA1, SSBP3, ZMYND11, DUSP6, BAX, PDIA6, ESPL1, FUBP3, LPAR5, NHERF2, TOR2A, SACK1D, DEPDC7, UBE2T, HNRNPC, TMEM87B, FBXW8, RCBTB1, ANPEP, THRA, NECAP1, RFC4, DKC1, CNOT7, KBTBD8, PLK4, IBTK, RHCG, ATP6V0E2, RAET1G, TP53INP1, ZNF681, MAPK8IP3, RFC2, APH1B, NOLC1, ARPC1A, CLCN3, ARL8A, CDC25C, PTPN3, GPR15LG, RAB21, CHEK1, IP6K2, ETS1, ITGB4, HS6ST2, TMEM164, VPS54, CAPZB, CKAP2L, CCT2, IL1A, KARS1, GPRIN1, USP21, NHSL1, SLC9D1, MAP3K10, COL27A1, KDELR1, DNA2, SACK1A, GALNT5, ZDHHC5, SMARCAD1, ILF2, ST6GAL1, SLC2A4RG, SASS6, FBXW11, TK1, RCN1, HSPA9, HEG1, PI4K2A, HNRNPA1

Column: 41419_2024_6969_MOESM3_ESM.pdf-108-NETO2
Genes (89): UBAP2, EHBP1, RIC1, TIFA, NNT, CTDNEP1, SUOX, DHX32, CTSV, TRNP1, CYP4F22, OSGEPL1, UBE2V2, SLC37A3, PKD2, JUND, SERPINB7, CEBPB, VEGFA, DHX15, CDCA4, ZNF76, NCOR2, YES1, AMPD3, NUDT15, CCNE1, USP34, CRIP2, ACKR3, TRUB1, USP8, WDR33, GPCPD1, PLEKHH3, JPH2, SLC36A1, GATAD2A, AATF, IDH3A, BCOR, CLIP4, SEMA5A, TRIP6, TES, PHF20L1, ZNF367, NAT14, MDK, MAN2C1, MLLT1, GNA13, RPS6KA1, EML3, ANKMY1, NAV3, DOP1B, TAF5L, PPP1R3D, HIPK3, RNF4, EBP, CSRP2, ARHGEF7, PLEKHG4, VMP1, DCP1A, RAB11FIP3, BMAL1, SENP6, BNC1, SPRED2, KRI1, FYN, MRPS16, PACSIN2, FKBP5, ARHGEF12, SNAPC4, CXXC5, DYNC1LI2, ARHGEF28, SLC2A5, CKMT1A, ST6GAL1, LAD1, EPS8L2, PWP1, ADNP2

Column: 41419_2024_6969_MOESM3_ESM.pdf-108-C21orf91
Genes (86): ARSA, RAB3GAP1, RBL1, AASDHPPT, DNAJC13, PTPRF, ELAVL1, DPP4, TSPAN1, AKT1S1, NUP35, C1QTNF1, NIBAN1, TMEM14A, LRP4, HMOX2, BNIP2, RPL29, RIF1, DNHD1, PDS5A, TLN2, UBE2Q2, P3H2, DHTKD1, MX1, KIAA1549L, FBLN1, MCRIP1, FGFRL1, SEC31B, PEX19, ERGIC2, STAG2, IL33, CTDSP1, CYFIP2, PLXNA2, ETV3, PLRG1, IGFBP4, RHBDD1, CHPT1, NCBP1, PDLIM7, THAP12, BSDC1, WDR4, BIN1, CCSAP, CSTPP1, TGOLN2, LAMP3, CIP2A, ALDH4A1, METTL16, TRIAP1, GCLC, MATCAP1, THSD1, FKBP8, FUS, IFNLR1, TNS3, MINDY1, IPO11, SIN3B, XRCC2, CTBP2, PSMC3, ZNF513, PIGR, GLCE, TNFRSF14, ELOA, NEK11, TMPO, TCF7, GDF11, PRIM1, RNF145, SLC13A5, PPP2R2B, DCPH1, TP53I3, CCT6A

Column: 41419_2024_6969_MOESM3_ESM.pdf-109-RP11_84G21_1
Genes (85): FGFR1OP2, CREB5, HELZ, USP47, JMJD6, AXL, RGS4, TASOR, NFKBIA, TFG, PDZK1IP1, PEX19, DBNL, SLFN5, PPIF, NIPBL, ZFP36L1, EXOC6B, ZMIZ1, ZDHHC17, HELZ2, FBXL16, CDK12, PTPN12, HSP90AB1, GCSAM, KLHDC4, MCFD2, ADAM9, SUPT6H, NOL10, KIF14, RASGEF1A, DENND5B, AVL9, TGM2, LOXL2, TGFBR1, TM7SF2, GOLGA5, RANGAP1, TMEM131, SLFN13, WARS1, SKI, C4orf46, SASH1, RNASEH2A, FAF2, USP9X, COQ10B, FIZ1, LUZP1, CDC25B, KDM4B, CYB561, TMEM98, CENPM, RAP1B, BRD1, ABHD14A, REXO1, RTTN, SLC27A4, DDI2, SIRT1, WWP1, SLC7A4, CA9, THOC2, CCAR1, BCL2L13, SERPINB1, VKORC1L1, MRTFA, HTT, RAF1, DUSP1, CAV1, GSPT1, SLC33A2, KRCC1, ASB7, STARD10, SLC41A1

Column: 41419_2024_6969_MOESM3_ESM.pdf-109-GPX8
Genes (87): GTPBP4, ZMIZ2, YPEL5, PIDD1, MAPK11, CALU, MDGA1, RECQL4, USP31, DDAH1, METTL8, FDXR, ADIPOR1, MAP3K4, SCD5, TRIM35, TMEM184A, RECK, RFC1, RHOBTB1, PCK2, GFPT1, PSD4, ZHX1, SP2, KLF6, CCT8, USP14, VCL, ARHGAP18, SQLE, NADK, DGKD, CNTNAP1, SREBF1, NUP188, CGAS, USP37, MAP2K1, TEAD4, DDX39A, DDX51, RPAP3, KLC4, MRPL3, SMC3, HDDC2, KCNK5, RAD54L, CREB3L2, DNAJC7, RBM15B, FASN, URGCP, POFUT1, TRAF5, CPOX, TEP1, RAB11FIP2, FSTL1, FUBP1, DSP, LPGAT1, NFKBIZ, RPA2, ASPH, FOXRED2, CREG2, CXXC5, ADM, ABCA5, MEF2D, NUMBL, STIL, KCNC4, PYCR3, AIMP2, TMEM45A, INSYN1, PDGFA, ELOVL5, LIN9, CENPN, IGFBP2, TM2D2, TBC1D5, NUP43

Column: 41419_2024_6969_MOESM3_ESM.pdf-110-CIART
Genes (84): DPYSL3, ZNF480, CEP152, INSR, BCL7B, THYN1, ARHGAP12, BICDL2, SEMA3F, CWC22, AMFR, DCAF6, RBMX, CDK17, PFDN4, MPV17L, DOCK9, ANKRD40, MAPKAPK5, KIAA0040, INCENP, TSKU, ZSWIM6, CACUL1, WDR82, SPIN1, PYGO2, LDLR, BLNK, SEMA4A, LMO4, USP12, SGPP1, MMP1, SLC2A6, SAC3D1, SDHA, DNAJA2, BRD8, TYRO3, BCAM, IL4R, SIRAL2, URGCP, PAQR8, OSBP2, SOCS1, NAA15, FAM86B1, TXN2, SPRED1, ZC3H3, SNX21, PPP1R18, COMT, CMKLR2, WDR45B, ASPH, NABP1, LRP5, BICRAL, GCN1, RNF43, KLHDC8B, PUM3, ZNF148, ATP5MC1, SREK1IP1, NUP35, AKR1C2, RBBP9, CDH4, NUP93, CENPC, GAK, ARF6, TRAF3IP2, ITSN1, CHST15, A4GALT, SSH1, BASP1, CBR1, DLG5

Column: 41419_2024_6969_MOESM3_ESM.pdf-110-ZNF812
Genes (86): LCAT, GPX3, TWF1, AEN, COPS8, MEF2A, ABHD17C, SSB, PSMC2, PTPN11, GTSE1, EPS8L1, TAF5, ZNF678, MVK, SEL1L, SLC16A2, SYT12, NOP58, MBD3, WIPF2, NEIL3, MBTPS1, ADSS2, TEX261, SLC30A9, ADRB2, NCAPD3, ABLIM3, LMNA, GBP6, CYP2J2, IL6ST, LDHA, DDX18, IRAK3, AAK1, CPSF3, CD164, FRS2, SYK, COL18A1, AGFG1, TRPM4, TIMM17A, TBC1D16, ADCY6, FOXO4, CAMKK1, CTDSPL2, YARS1, ARHGAP17, CWH43, HSPA12A, TUBD1, TOR1A, CLDN12, NF1, M6PR, SLC48A1, NEURL1B, IDUA, CITED2, CCDC18, GORASP1, TSC22D3, MMRN2, ARHGAP1, BRI3BP, KLHL28, HTATSF1, ERG, NUDT21, RFX7, CLU, MCL1, STAMBP, DDIT3, RTL8C, CNNM4, CENPM, PEDS1, COQ4, DPY19L1, ORC6, BUB3

Column: 41419_2024_6969_MOESM3_ESM.pdf-111-HCFC1
Genes (85): ZNF830, COL9A3, RNASEH1, TNFRSF14, NEK7, PTPN11, POLR2G, SLC25A32, SOCS4, CERS4, DSC1, BIRC2, LAMC1, PEG10, C1D, PDS5A, FZD8, GRB7, NFKBIE, PRRC2A, MAP7D1, POF1B, ANKRD13D, TGFB3, CDKN1A, CCDC86, MAFB, LIG1, KIF26B, NFE2L1, FRYL, RFWD3, BAIAP2L2, RNF217, IFIT5, CAND2, BCL7C, ITGB4, VWA1, KIAA1549, FGD3, ZNF318, STOML1, CFD, S1PR2, SNX14, FUT3, KDM7A, NDUFC1, CNTNAP2, G2E3, FSTL1, MFSD6, ZFY, CYB5R4, SSU72, CHD4, CELSR3, ABCC1, CCDC88A, RICTOR, ADK, PAX9, PDCD1LG2, TM2D2, SELENOT, ZNF451, PTP4A2, MACC1, RAB35, PCBP4, SUDS3, TM7SF3, EHMT1, GPR15LG, ITPRID2, BAHCC1, ZNF468, ATXN2L, CASP2, TRPV3, NUDT16, NCKAP5, ANP32A, INTS5

Column: 41419_2024_6969_MOESM3_ESM.pdf-111-COL9A2
Genes (85): TMC4, RSL1D1, CDH16, TRIM26, DMKN, ARL15, GPNMB, MAML2, INF2, C12orf75, DAZAP1, SYNPO, SCARA3, ERLIN2, TEX264, DDX60L, PSMD14, TUBA4A, HAT1, NELFB, CCNI, UHRF1, HOXA7, PDIK1L, DGKQ, MELK, PNN, SCRN1, HIF1AN, FMNL3, CCNY, USP1, CTSC, LIN52, DLX1, PPP2R5B, USP39, ZFTA, CD248, KRT9, PMAIP1, DHRS11, KIF18A, STK35, EGR2, LDHB, TCTA, SKA1, SECISBP2L, STARD3NL, HDHD2, PSG5, CMTM7, HASPIN, PCMT1, KANK2, SERBP1, POLR2D, IFI44, PSMB2, PIK3R1, MRPL17, MRTO4, ACP5, PPP2CA, SFRP1, TMCC3, TPR, ARHGEF39, GABRP, RGMA, NRBP1, LDAH, CDC27, AMOT, NET1, DEGS1, NEMP2, SDF2L1, COLGALT1, FAT4, ACSS1, SUGT1, THNSL2, WDHD1

Column: 41419_2024_6969_MOESM3_ESM.pdf-112-RBPJ
Genes (86): CDC27, COX17, STAT5B, NAGS, FBXO41, TLE5, ABHD5, CACNB3, EPRS1, PIKFYVE, LRRC59, DUSP7, DDN, TCEA3, ASCC2, NMT2, PNPLA1, TCF7L1, DKK1, TNNT1, LZTS1, LIPE, AP1G1, PRDX5, PLEKHG1, EPHA4, PCED1B, TAOK3, PTCH1, IFNGR2, AMOTL1, ZNF574, BTG2, TPPP, SHMT2, NACC1, IREB2, NXN, FRS2, GALC, MED27, AFF4, CTU1, GPNMB, KLK12, HAUS6, SUN2, SWAP70, FUCA2, PUDP, PLLP, POLR1B, CRCT1, DERL1, PISD, NUDT8, PSIP1, DAB2IP, ACSL4, CHUK, SH2D2A, UBE2S, ANKRD28, TAB2, CENPH, GPAT4, MOB1A, IL20RA, DNHD1, IPO7, AIMP1, SLC38A5, TRAK1, PDCD10, TIMM9, CST3, SCARB1, APIP, IGFL2, FRMD4B, OGG1, EIF2AK3, MZT1, CHST11, PPP2R2D, SDCBP2

Column: 41419_2024_6969_MOESM3_ESM.pdf-112-C4orf3
Genes (86): DBN1, RRN3, LAMTOR4, SPICE1, HMCES, ANKRD35, ABCC4, SPRR1B, MAL2, SBNO1, ARFGEF1, GSDMC, MATCAP2, ADGRE5, RFNG, DCAF15, NABP1, CLDN4, SAMD9L, TMEM229B, DUT, MET, PRKCE, CSE1L, CENPU, BAG2, EIF4E, RPS6KA1, SFXN1, SPC25, PLEKHG2, COL6A2, ATAD3A, SLC23A2, NUS1, OVCH2, ECI2, CABLES2, KLHL15, SCN4B, NCOA3, CLMN, PHC2, ERCC6L, ARID3A, PTPMT1, RCC1, AUNIP, SECISBP2, TNFRSF25, PLEKHN1, YES1, RAB3D, FMR1, TM9SF4, CCNG2, MBD5, POLE3, SNRPA1, ALOX12B, PLIN3, ZNF655, MATR3, KCTD10, BAG1, HCAR2, TSN, C5orf15, PIF1, RIN3, HDGF, ASPM, RB1CC1, MAPK1, FGF11, MAP7D3, TMPRSS13, NCAPH2, ABCE1, RAC2, ZMYM2, AP1S3, GPAM, ARMC1, H3-3B, PCDHGB7

Column: 41419_2024_6969_MOESM3_ESM.pdf-113-DHX36
Genes (86): INPP4A, UNC119, WFDC5, ZNF646, JMJD1C, NT5DC2, ABLIM3, CRY2, MAP2K4, CYC1, ING2, ULK1, R3HDM1, DNER, SDAD1, PRSS3, ACER3, XBP1, RCN1, CSRNP2, SEH1L, RARRES1, DYRK1A, B4GALT3, CLEC16A, LY6E, UBR7, GMFB, ZNF865, ING3, CDC50B, KPRP, GPBP1L1, BAIAP2L1, CCDC8, KRT13, EXO1, MRPS34, TNS1, TBC1D31, ENDOU, FAIM, CDC42SE2, XYLT1, BLOC1S3, TBC1D10B, C9orf40, FAM120C, PYCARD, PERM1, CHORDC1, CERS2, GDF11, FLII, ACTR1A, EIF4G3, CDC123, FLVCR1, PHC2, CMTM7, USP1, LRRC8C, RAD21, RABEP1, E2F4, GRPEL1, BMAL2, SS18L1, RBP1, ZDHHC18, DIP2B, STARD13, ATRX, MAP4K5, DQX1, ARHGAP27, QRSL1, RPRD1A, ILF3, U2SURP, PDCD5, UBE2D3, PHTF2, CDC37, SMARCA2, SON

Column: 41419_2024_6969_MOESM3_ESM.pdf-113-GSR
Genes (82): CCDC92, PABPN1, MIS18A, ZNF714, FIGNL1, AKR7A2, NUPR1, SNRPD3, CNOT3, UBAP2L, AHNAK, STK36, TSLIG3C, MRPS35, TNFRSF18, BGN, VAMP2, PCYT1A, SPINK5, TOPBP1, AP1G2, OAS3, FADS2, TAF6, ABHD14B, DHRS1, CD274, XRCC6, ROCK2, FAM20C, SLC25A1, MAK16, SERTAD1, VEGFB, SHFL, POLL, OSBP2, PSMD2, MED19, CDV3, BAZ1B, DCBLD1, BTBD1, ANKRD29, FIRRM, PBX3, RNF217, PSMA3, ARHGAP35, YAP1, DOP1A, GAB2, TCF25, PPTC7, CYBA, FPGS, CENPI, HMGA1, PLCB3, DOCK10, SP110, RAI14, RFK, SYT7, CRTAP, FASTKD2, SLC25A28, PACSIN2, CDC23, TMPRSS11D, GNG12, OCRL, TICRR, GNL3, ATL3, BAHCC1, NUCLEOLIN, POLE, DSE, ZNF254, LYN, TRIM66

Column: 41419_2024_6969_MOESM3_ESM.pdf-114-MYBL2
Genes (86): CEP55, NRAS, STX2, STK39, UBR1, RHOU, CFAP97, ZUP1, AP3M1, CDR2, TBC1D9B, C1orf52, ZNF638, ACACB, PAK1IP1, ILRUN, KAZALD1, KPNA3, CTNNAL1, CEMIP, FMN1, GNG12, ADD1, LEPR, SLC3A2, TMEM259, EDNRA, HAUS2, TRMT10C, HERC5, AK7, SIAH2, ARGLU1, GGA3, BAG1, RASAL2, TMEM200B, URB1, NGDN, SYK, KLF6, ENTPD6, CHERP, USP7, MARK3, ZFR, TRIM66, EPB41L1, HSP90AA1, EHBP1L1, SAMD12, SERPINB4, BLVRB, ZNG1A, KLHL3, PLCH2, ALOX12, HECTD4, GNA11, COX5A, FUT2, RPL17, LZTS2, FAM135A, SRSF6, MOSMO, DDX23, XDH, PSMB8, SQLE, IFITM2, RNF213, NECAP2, AKAP12, BNIP3L, AGPAT2, SGMS2, MZT2A, ANO1, SPMIP4, UTP14A, GDE1, CYRIB, LUC7L, SSR4, YTHDF1

Column: 41419_2024_6969_MOESM3_ESM.pdf-114-COIL
Genes (83): ACTR1B, LEO1, KLHL29, RAPGEF2, GSTO1, KNL1, NAPRT, NAA15, CPD, TPRG1, DIAPH3, ZNF141, MTREX, DNM1, NBL1, MTAP, TMEM143, RUSC2, CES3, PLBD1, TUBGCP3, TMUB2, HSD11B1L, PCDH7, RAN, RAB31, CEP78, SLF2, GAL3ST4, KIFBP, NGFR, SF3B2, LRR1, RGS14, TRIM5, ZNF692, MTIF2, PLEKHG1, EME1, ADAMTS7, CFDP1, UBE2V2, LTBP4, MARK4, EPHA2, SFN, SNRPD1, PPIL2, MALT1, MACF1, LIMS1, YWHAE, PYCR1, COQ5, NLN, ZNF107, FRMD8, FNBP1, CSRP1, FURIN, RASA3, CKAP5, ATP5MG, KLHL13, NUP93, SYNCRIP, UBTF, GMNN, CDK17, NOP14, CERS3, ZNF79, IFITM1, PCSK7, CDC20, HPRT1, NSMF, WNT5A, CCK, VAPA, RBMX, CPSF6, CD2AP

Column: 41419_2024_6969_MOESM3_ESM.pdf-115-RAP1GAP
Genes (84): DMPK, B3GNT5, EEA1, IFITM1, ELMO3, SLITRK6, ARIH1, ADA, BARX2, PERP, SEL1L, MPP1, YTHDF2, SLC26A2, LPAR6, MEIS1, RIBC2, FUT1, RNPS1, ABLIM1, RBL2, HPGD, IFT46, RHBDF2, ICMT, TRAIP, SYTL1, YTHDF3, GBA1, ZNF662, ZZZ3, EXTL3, POP1, VGLL3, ATP2B1, CCNI, SETD2, ARMC5, MRTFB, BDP1, ABHD17C, PHLPP2, S1PR3, MIGA1, SHTN1, MPZL2, CEACAM6, FGFR4, NINJ1, CCDC9B, EXOSC10, SOX4, PCYOX1L, CCSER2, MTMR11, MON2, RNF11, ASAP3, TP63, TSG101, YEATS2, GSDME, PLP2, LTO1, ANAPC5, FRMD6, GCFC2, PPP2R2A, SMIM5, FRS3, CEP135, KIF21B, RRM2B, SMARCD1, ADGRF4, SAP30BP, ANKRD9, ATP11A, KIFC3, RTF1, PDK2, ANKFY1, TRPC4AP, SDSL

Column: 41419_2024_6969_MOESM3_ESM.pdf-115-AMPD3
Genes (86): HAUS6, MTUS1, DSG3, ATP13A3, BRWD1, MCM5, BDKRB2, LRP5, MCMBP, TLL1, SP6, ABLIM1, MDK, BLOC1S2, CSNK2A1, CAPN15, PGRMC1, ENPP5, SLC35B4, EFR3A, SLBP, ARFGAP1, ARPC1B, UROS, FKBP4, QPCTL, SEC24A, AMMECR1, IMPDH2, SH3BGRL, NUCKS1, SLC12A7, EIF4A3, S100A8, OTUD4, SRPRB, HSF4, PLEKHM2, HRH1, CORO2A, MLLT11, POLA2, USP9Y, MYBL1, GRINA, SUMO2, HELZ2, LTV1, ENC1, RBBP7, LRPPRC, RSF1, ADO, NUP107, PCED1A, TSR1, MVP, VASP, PRKAR2A, XPOT, TPP1, ZSWIM8, ST3GAL4, COL17A1, D2HGDH, SDCBP2, CHORDC1, DNAJC2, AGPAT5, MRS2, SFXN4, SGMS2, BBOX1, TLE5, KPNB1, BCL2L2, GOLGA8A, BBS2, KHDRBS1, TPM3, MRPL57, RFC5, FBXW7, SLC35F5, SEMA3G, SYTL1

Column: 41419_2024_6969_MOESM3_ESM.pdf-116-RPS23
Genes (88): PRRT4, PGRMC1, MED13, FADD, SCYL2, PPP1R12A, EXOC4, CYP4B1, SLC27A1, ACSS1, PKN2, WNT7B, COTL1, ADPRH, MORN3, ABHD4, TAGAP, TPM4, COPS2, SNRNP27, RNF222, LGALS7B, NKPD1, PRMT1, TNS3, MOGS, CSNK1G1, FBXO38, ACAD10, RLF, MED10, NIN, RUNX1, ODC1, CRYBG2, TMUB1, CAMKK1, SAMD4B, VRK3, PADI1, ZNF335, HACD4, IQGAP3, ZNF703, MYO1D, SGPL1, RYK, NAAA, ZNF425, ATE1, MAFK, UBE2A, CLPTM1L, ELF3, TUB, AP1B1, LMF2, SNX19, ZNF160, RMND5A, TRA2A, ZBTB39, SPINDOC, PRR7, EIF2A, SLC30A1, HS6ST2, RGS2, CRELD2, NCEH1, USP14, ZBTB14, KIF1C, KRAS, DGAT2, DAZAP2, TTC28, NOL8, PFDN2, METTL3, RNF114, PSMC3IP, PDIA5, CLDND1, CCNY, GNL2, EFCAB14, PLEKHH1

Column: 41419_2024_6969_MOESM3_ESM.pdf-116-SH2B1
Genes (85): CACHD1, CDC42EP4, MDH1, SCG5, SFXN3, CRELD1, ACTL6A, TRAFD1, PDE12, SESTD1, APEX2, KRT24, BPGM, KMT2B, ZDHHC18, SRSF3, CCDC71, KREMEN2, PSMD11, GSTK1, SUSD1, AFG2A, CTSZ, LCE1C, GABARAPL1, FAM234B, SLC36A1, METAP2, PRKAB1, RPF2, MAPRE1, PRICKLE4, ZNF652, PIMREG, PHF19, SYNPO2, GALNT12, ADD1, HNRNPL, DDHD1, BRCA2, PLEK2, PITPNM2, MYPN, H2AX, DSN1, SNRNP200, SUDS3, IGF2R, TACSTD2, NCOA5, RNF4, WASF1, DDIAS, HSPE1, ARAP1, SKI, NUP153, SRP72, BTF3L4, KATNIP, NSUN2, DSG1, ANTXR1, DDX1, RDX, MCM8, DPF1, RUMY1, E2F8, IFI6, DDHD2, RBM3, RBMS2, UBR7, UTP6, CTIF, CBLB, NUP160, GALNT1, ERC1, TIAM1, NDFIP2, ATP6V1C1, HOXC12

Column: 41419_2024_6969_MOESM3_ESM.pdf-117-BID
Genes (88): FAM3C, RHOB, EIF1, PRKCI, CDKN1C, OVOL1, SLC25A36, FAT2, PODNL1, PAM, COL17A1, NSRP1, NIPAL1, SMAP2, ERCC2, EIF4G1, SNN, ZNF107, CNP, ACER1, RASL11B, TMEM161B, PPP1CC, SYS1, ZNF106, SPTBN1, PABPN1, REPS1, PFKFB3, RNF44, CCDC51, COG5, GPR87, TM9SF3, CLCN4, SOS1, MAD2L1, CERCAM, NOP2, SRFBP1, NEMP2, IL17RA, ZDHHC4, GGA2, F12, ATP2C2, TRAF4, CLEC2B, LIMK1, TMEM87A, TRAK2, RNF20, PROB1, TMEM45B, SLC25A42, CST6, PADI3, BRCA1, PPFIBP1, POLQ, CLTA, PCYOX1, TAX1BP1, NAPSA, GNL3, ABCF1, CLK2, FNBP4, SESN1, ZBTB47, AKAP8, EFS, ANAPC1, CLIP1, MARS2, SACM1L, STAU1, NCBP2, OTOP3, WNT7A, FAM180A, KLF9, ACSL1, AGAP6, CEP85, EMP3, ECT2, CD274

Column: 41419_2024_6969_MOESM3_ESM.pdf-117-PGLS
Genes (88): RBBP5, RASL11B, KLK6, NFE2L3, OBSL1, ERMP1, KLHL21, DGKA, WNK1, TUT7, WFDC5, ZNF257, GMIP, RBM12, TAF9B, DNAJC3, TLR3, HIGD1A, FYTTD1, GEMIN5, RAET1E, DLG3, ESYT1, PNPO, MIS18BP1, CLCN7, KRT17, UBE2J1, IER3, SLC12A4, ATP7B, STRBP, LPAR3, ARHGEF9, PARPBP, OBSCN, GDF15, RUMY4, VAPB, CLTB, EPRS1, YIPF3, ZNF266, ZBTB22, L1TD1, PDIA3, DDX52, LY75, ZBTB7B, FANCI, CUL4A, CUL2, PEX6, ETNK1, TRA2A, PI3, PPP6R1, FAM133B, PAXX, EIF2AK3, SESN3, FTH1, CTPS2, TBP, ABCF1, PRKD3, PACS2, PPP2R5D, BTBD3, CPAP, SYTL2, RTCA, CAMSAP3, SMCR8, ZNF100, CKB, PSMB8, ATXN1L, FBXO2, SETBP1, GEMIN2, VASN, SRRM2, NECTIN4, PSMA4, ZFYVE16, BTG2, PAQR3

Column: 41419_2024_6969_MOESM3_ESM.pdf-118-ZC3HAV1
Genes (83): TARDBP, PRAG1, FAM120B, GOLGA4, CSPP1, CYP26B1, SMC4, WSB1, DYRK2, PLEKHN1, INKA2, AGO2, IRX2, WLS, RNF19A, PIDD1, PPP4R3B, DHX33, EML4, ZXDC, LTAP1, CAMK2G, LRP3, CHD3, FARP2, BTAF1, TLCD2, MRPL10, SCLT1, RIOX2, HSPA2, NBR1, DNPH1, SIN3B, MVB12A, EIF2AK4, BTBD1, KRT77, FLNA, CNOT4, LYPLA1, DNASE2, CDCA8, CDK5RAP1, DNAJC5, GLI1, GPT2, VTI1A, TMEM245, MAPKAPK2, ZNF441, AADAT, KDM5C, GAPVD1, MEPCE, IQCB1, SCAF1, CLINT1, PRKDC, LTN1, MICB, ARFGEF1, SLC35C1, LRRC14, SLC38A2, BSDC1, MAPKBP1, FTSJ3, DIS3L2, POFUT2, N4BP2L2, DAPP1, HOXA1, ZNF311, CLDN12, KLK11, RASSF9, IL36G, TPGS1, SPTAN1, GBP1, CCNJ, UBAC2

Column: 41419_2024_6969_MOESM3_ESM.pdf-118-DPM3
Genes (85): NPAS2, FMNL2, TCF7L1, SH3BP2, DNAJB12, UBC, ARAP3, ZNF862, PLAU, MPRIP, APOL1, EVC, PPP4R2, C2orf69, USP7, DDX21, PLD1, USP22, NKIRAS1, NRDC, NUP88, LDHD, EIF2S2, IRS2, AFAP1L1, JDP2, MTFR2, S100A16, CEP131, APAF1, LY6G6C, RBMS1, PPARD, PIP4K2A, AMZ2, TUBGCP2, RAD54L2, TSPAN13, FBXW5, RUMY2, ZDHHC20, MITF, CENPL, FBH1, HNRNPH1, XPR1, RABEP1, POLD4, FOXC1, CFAP97, PCDHGA12, KLHL8, AHSA1, VPS37B, CAVIN3, CNOT6, CRIP2, RAB15, REEP6, CPLANE1, IL22RA1, SLC38A9, ARHGEF37, ARL4D, SMCHD1, PRAF2, PPP2R2D, PLEKHF1, MRPL19, GLI1, FYCO1, LZTS2, TBL1X, CNN3, METTL21A, MPHOSPH9, HRAS, LDAF1, EPN3, RRP7A, TRIM37, ITGB6, RAP2C, IMMT, RANBP6

Column: 41419_2024_6969_MOESM3_ESM.pdf-119-PPDPF
Genes (84): NOTCH3, ACP1, DENND1A, ASTE1, CAPRIN2, CASP1, PI3, MID1, VRK1, CYP27C1, GGA1, TIPE1, PNKP, TLN2, CCNL2, UBR5, DSN1, SLC1A6, DLC1, SPARC, OAZ1, UFM1, VPS37C, SDHC, ZNF792, SCAPER, ELOF1, SOX15, NAPRT, RPL27A, EIF4EBP1, ZNF668, VPS16, ZNF319, PXDC1, AGAP1, ZMIZ2, SCAND1, LIMK2, ING5, ARHGAP26, SYT7, EZR, CREB1, GNA12, DDX31, AAR2, RPL22, PTEN, CD2AP, TRAPPC3, WDR75, CD46, SEC14L1, GABARAPL2, VPS25, TPR, ATP10B, TFAP4, DHX29, TMEM223, VAMP2, ALCAM, FBXO28, ZNF619, RCOR2, NPIPB15, TUBB2A, DPP8, TUBGCP6, STAT3, MAPK8, PSD3, EREG, SYNE1, MED1, MTDH, CEP162, CHDH, TGIF1, CYP4F12, PRSS12, TRAFD1, TIGD2

Column: 41419_2024_6969_MOESM3_ESM.pdf-119-TMED7
Genes (86): ADAMTS4, BICDL1, POM121, SACK1C, RYR1, G0S2, ZNF750, RTL6, NDFIP1, VPS9D1, TENM3, FAM219B, SNX5, ZNF24, POC1A, NKPD1, MYH14, BLNK, DHRS3, H2AJ, ZBED6, PSTPIP1, PARP2, PCGF3, SUN1, XBP1, YY1, NQO1, ANKRD33B, VPS8, RAPGEF5, PHIP, PYGL, KRT80, XPC, PLCD1, GTF3C4, KIAA1958, BRD3OS, PHYKPL, TMEM135, MXD1, GID4, MTMR2, GAPVD1, CCNF, MRM2, POLD3, STRAP, LTB4R, TUBGCP6, MLH1, HNRNPK, AKAP12, RAB12, MGAM, STRADA, CEBPZ, NOP10, LMLN, RTN4IP1, KIF5B, KLF8, GAR1, FDPS, NPM1, SIRT3, NLGN4Y, TINF2, DIS3L, AIMP1, XKR8, NOTCH3, TULP4, FXYD5, GPSM1, EWSR1, PARP9, STK38, CORO1B, TMEM50A, SLC25A27, ZNF680, TBC1D8B, PIK3CB, PLIN4

Column: 41419_2024_6969_MOESM3_ESM.pdf-120-AP1S1
Genes (86): ARHGAP31, P2RX7, TMEM123, HUNK, NAPG, NUFIP2, ZCCHC3, METTL26, MICAL2, COX10, TRIM33, MAN1A2, THOC3, CSGALNACT2, CTBP1, B3GNT4, RILPL1, CAMSAP3, LMAN1, MRPL42, MDGA1, MIER1, SLC16A14, XRN1, SLC16A6, ZNF512B, VIPR1, CD1D, PDLIM4, UPK3B, MFN2, PSMD3, PRDM2, KCTD15, APLN, CLPTM1, TFAP2E, FAM13B, AASS, FDFT1, SIX4, TRIM32, PTCD2, TBC1D22A, ENY2, SHANK3, IGF1R, PITX2, NBAS, SPCS3, CARD6, WDR37, LTB4R2, TPPP3, ACY1, NOC3L, DNAJC6, TPD52L1, ITSN2, TOP6BL, SENP5, PAPOLA, AFG2A, TNFSF10, SEC24B, DBI, ZC3H11A, NLRC5, GSR, TSC2, RND3, LRRFIP1, LAMB2, RNF123, TMF1, DLL1, SENP2, KHSRP, TNPO1, TMEM9, TLR3, ZNF845, LCOR, SPPL2B, CDK7, UBASH3B

Column: 41419_2024_6969_MOESM3_ESM.pdf-120-ATP6V0B
Genes (83): FIS1, SLC11A2, EIF3D, AP3D1, CEP85, CHD8, MROH6, NGEF, MFN2, LRIG1, SEPHS1, IL11, VHL, ELF3, PERP, MIB1, ATP5IF1, GRIP1, CLDN7, NDRG3, FANCD2, NOC3L, BARD1, ATG5, UBP1, SPCS3, PLA2G4A, CUL3, CORO1C, MAP3K1, SPRED1, MRPS7, PUF60, KCNJ15, DUSP9, C2orf81, FADS1, COPZ2, COPRS, EIF2D, CARD11, CRCT1, ZFYVE1, CDK2, REEP5, RHBDL2, ERI1, NDEL1, TKFC, ANXA5, LIN54, PDLIM1, CCDC138, ALDH1A3, TSPAN3, PMF1, MON2, STK4, TCAF2, MAPK8, MICB, ZNF740, NOC4L, SMAD5, TAF1C, BIK, ATAD2B, STX17, PSMD12, ACE2, SATB1, GSE1, SEC14L2, HYCC2, NUP54, CDC42EP1, GOLGA7B, CHMP1B, ATP1B1, CAB39, PPP6C, MOXD1, GCH1

Column: 41419_2024_6969_MOESM3_ESM.pdf-121-CD109
Genes (81): GSTO2, CD14, ARHGEF40, ALKBH1, ZNHIT2, TMEM231, GALNT2, SIRAL1, AKT1, FAM78A, PMPCB, FDXR, ZNF358, KCTD13, HGS, PNKD, KCMF1, BRWD1, AKR1C1, ALKBH4, PTGFRN, ARIH2, DEGS2, EP400, EIPR1, BRI3, PHC3, CERS3, RALGDS, SCN4B, BRD9, C8orf58, TRIM69, CHKA, IDH1, CCDC15, AMDHD2, MXI1, FDPS, UBE2L6, DTX4, SUMO3, DHRS9, PRDX2, ARHGEF37, CHTF8, SULT1E1, RRP15, ACD, CUEDC1, SYNPO, DPM1, DAP, HYCC1, NCAPD2, BTN3A2, COA7, CTSH, PLCB2, TAPBP, SCNN1B, HIPK2, IFI44, TPX2, ATXN2, TAF13, TYW3, NPAT, PROM2, DPH6, XRCC4, PAQR7, IMP4, MNMIP1, TIMCC, ZFP91, ERP29, FAM76A, QTRT2, NAV1, DNAJC2

Column: 41419_2024_6969_MOESM3_ESM.pdf-121-RABGGTA
Genes (86): NDUFAB1, EIF1AX, IPPK, MRPS21, PODXL, ZNF488, CYB5R5, TRIM32, EZH1, TAGLN, RPL41, STT3B, ATXN10, UBE3C, CHTF8, ANGPTL4, HACD2, CAPN14, IL1R1, TROAP, POLR3D, ADCY3, SEMA4B, STRIP1, H2AZ2, SARAF, RBPJ, ARPP19, WNT10B, EPB41, CDK16, LGR4, RNF215, HSPA4L, ABL2, GALR2, PIEZO1, MNT, ANKRD28, UBASH3B, SAE1, PTMS, KIF1C, CCDC77, KCNIP3, RAD21, SUN2, HAGH, NSG1, TMX1, GFM1, SUB1, SLC4A2, NRIP3, HERC4, RTL10, PSAT1, EFTUD2, WDR82, EIF4EBP1, HNRNPLL, TFAP2C, GJB6, AMIGO2, UTP20, PHF20, LRSAM1, DCP1B, C5orf22, STAT1, RMI2, SLC30A1, ENAH, SNX13, JRK, SLC19A2, CA12, CERCAM, NAV2, OAS2, MTCL2, TMEM203, NONO, UGCG, CSNK1G1, VIPAS39

Column: 41419_2024_6969_MOESM3_ESM.pdf-122-MED29
Genes (81): NBPF1, NMI, ADAMTSL5, SPC24, ROM1, DNAJB2, STXBP5, ATG5, CLUH, NME4, ZNF790, TVP23B, POLE2, DNAJA1, ZNF774, MMAA, RNASEH2B, ZNF146, WDR46, ELOVL4, DIAPH2, SMPD1, CRB3, CCDC150, SLC43A1, KDM4D, PPRC1, IGFBP4, MAOA, CWC25, SMPD4, PLA2G4A, GLYR1, TJP1, SRPK1, HEXD, DTX3, PKIB, INTS12, NSDHL, ECH1, LENG9, NUDT22, PRICKLE3, COPS7B, N4BP3, RAD54B, WASHC4, GOLGA7, SPAG9, FYRD1, ENAH, DLGAP5, ADCY7, ACBD5, GSS, SAR1A, SAPCD2, SHROOM3, CCT3, FAT1, CCNQ, NEURL1B, BLOC1S5, CAPN7, MTHFD2, PIK3CB, VPS72, BAP1, ARHGAP17, ITPR2, CCNG2, PPP6R2, MTHFR, DNAJC3, DNAH14, EHD2, STAT6, MNAT1, RPL38, PTPN23

Column: 41419_2024_6969_MOESM3_ESM.pdf-122-CASP8
Genes (88): MISP, BBLN, SKIDA1, DTYMK, ZNF219, C1D, PABPC4, ZNF217, ZNF503, BZW1, AMMECR1L, NMU, ENOX2, LZTR1, GPT2, PTAFR, TOB1, HDAC6, TTF1, KDM2A, RAB4B, CSRNP3, ZNF736, ETF1, MSH2, ADNP, REPS1, TARDBP, SGO1, GSDME, RAB3B, RAB17, ESCO2, LACC1, ANKRD18A, BST2, WWC1, USF3, SH3BP5L, NAP1L4, TNFSF12, MND1, TESK2, TARS1, ABCA7, EIF5B, CCNL2, IPO8, VAC14, LCORL, FCHO1, NOL3, ADSL, SLC25A36, ANKRD36C, FNBP1L, LPCAT3, CDC123, NPTN, PFKP, CTPS1, SNX19, ERO1B, ZFP36L2, DOCK3, NES, RASL10B, CKAP2, CEL, CLCF1, NUP205, ZNF91, SUV39H2, MIS12, FBXO42, ZNF292, SPIN1, ATL2, ZC3H15, TEDC1, NUDT15, PFKM, MIX23, PTPRJ, DLG5, CDC42SE2, CYP4B1, CHP1

Column: 41419_2024_6969_MOESM3_ESM.pdf-123-HOXC11
Genes (85): FBXL15, WTAP, SAMHD1, IMMP2L, XRCC2, TCOF1, ASF1B, ATP5F1D, RTCA, TMEM39A, BCLAF1, TP53I13, IQGAP1, NUS1, TTC27, OPLAH, BRME1, CDH1, ARHGAP11B, PDE5A, ABI1, DNAJB1, INKA1, FAXC, AQP9, MAPRE2, HACL2, ZNF70, APCDD1, PID1, NPIPB4, SACK1F, NCLN, ADAMTS14, B3GNT8, DHCR24, CPT1A, GNAQ, ZNF548, SLC25A23, DDX18, CYB5A, ZWILCH, FBL, PRRT1, CEP170, UGCG, ZNF518A, HIPK1, NTM, GNAL, ALKBH2, PDE4A, ORAI2, FLRT3, BORCS5, USP20, STEAP1B, SNX1, KLHL22, ZNF16, ANKRD27, PDXK, HEBP2, ZNF500, STARD7, GNA15, USH1G, RMND5B, RGS14, TGIF2, CBLL1, ELL, ARK2C, MRPL44, WASHC1, SPR, MINK1, SMIM20, MVB12B, BCAR1, OPA1, CCNK, LRATD1, DIP2A

Column: 41419_2024_6969_MOESM3_ESM.pdf-123-KDELR2
Genes (83): PER3, RAB28, IL4R, NCS1, ATIC, ANXA1, KLHDC7B, GATD1, DRAM1, ULK3, KRT6A, PLOD1, TRAIP, PEF1, DAPK2, NPIPB15, WRNIP1, TTC27, MELTF, FN3KRP, TIMM44, DNAJC9, MBNL1, SON, RSU1, ZNF600, HEATR1, ZNF384, GRK3, BPNT2, PDXDC1, OIP5, TRAF3, KLC2, CDCA3, FLG, SCML1, CHAF1B, MTRFR, TMED2, TTLL3, STN1, SLC39A6, RASSF8, DAPP1, P2RY2, HMG20A, WASHC4, EHBP1L1, HECTD2, SETX, PICALM, SF3A1, RHBDF1, MCHR1, CDK5RAP2, MCM6, NLRP10, CTNS, DCTD, POLD2, EMC8, GPR157, EDEM1, LAMB4, MGAT1, UBR1, SLC35D1, MYDGF, NFYB, WASHC5, DARS1, LGALS9C, TMEM140, FNIP1, TMEM9, CDK19, SIX4, COL16A1, SNRPA, CCNB1, MAN2B1, RPIA

Column: 41419_2024_6969_MOESM3_ESM.pdf-124-PTPN21
Genes (83): PEX5, TARS2, COQ8B, DDX42, RTCB, ATAD1, SMARCAD1, UBIAD1, BORA, BIN3, BCL2L11, BNIP2, REX1BD, ZNF296, THRA, TEDC2, TMEM87B, FBLN1, TSR3, RALGPS1, DHRS11, ROCK1, ARMC8, METTL2A, CAVIN2, PAXIP1, FBXW2, PLEKHA2, MICALL2, TJAP1, PLEKHG6, DEF6, GHDC, RBM43, POLR3A, UTP18, BTN3A1, POFUT4, MBP, B4GAT1, TSEN34, PCM1, ZNF827, SLC37A4, FAM53B, ARHGAP40, SYDE1, MORC3, BTN3A3, NOP58, ANKS1A, PCID2, PLXNB2, FAM107B, PEBP1, HMGN2, EPS15, RIPK2, ITPKC, TMEM164, PNPT1, PRP4K, SPATS2L, RSBN1, PITPNC1, GRK5, KLHL29, UPK1B, KTN1, CHFR, MOB3B, STK26, TVP23C, RNF149, VPS13A, RAB22A, COL9A2, HIF1AN, PAXX, ZBED5, MT1X, CARD14, LYNX1

Column: 41419_2024_6969_MOESM3_ESM.pdf-124-ZWILCH
Genes (87): ENTPD3, RPS19, POMK, FEZ2, MPHOSPH10, NUP155, ZMYM4, PRDX5, DNAAF9, CHUK, EIF5, PLD3, NABP2, NEFH, PDHX, FRAS1, PPIG, APPBP2, PSMD1, PSMC5, MT1X, PLEKHA3, ENOPH1, POLDIP3, THOP1, MMD, PGBD5, ZBTB26, NFIB, HOOK1, WAPL, GJA1, GINS2, PCGF6, RSAD2, TNIP2, PPP3CB, EXD2, OPA1, SULF2, ACAT2, LSM4, KIFC3, POLE2, CLSTN1, LMAN2L, NIPA2, CASP10, XAF1, ZFP92, MLKL, GRPEL1, SIPA1, MAF, SCAF4, TGFBRAP1, ZNF383, CLCA4, MLANA, ATP2A2, SLC6A6, PCLAF, SNIP1, CLTA, DOCK8, CDK5RAP1, KIF26A, ANKRD65, NUP210, PDPN, IFIT1, FERRY3, FAM89A, NAV1, TMEM94, RUSF1, MAD2L2, UVSSA, TIMCC, PSMA5, INCENP, MGLL, NACA, PCNX1, TXLNG, PITPNM1, ABR
